Gene lists read by software from the paper's tables and supplementary files (Rummagene). Names were converted to human gene symbols, whatever the organism studied; row order is not kept.

Genes (10): TECR TCF24 PDX1 SCN2A ANKRD9 IRX3 TSNARE1 CDK14 TNFRSF18 MIER2
Column: JCMM-24-9378-s010.csv--Symbol; JCMM-24-9378-s004.docx-0-Symbol
Caption: to better identify the prediction efficiency of the 15‐CpG‐based signature (Figure 2B and Appendix **S4**)  App S4  Click here for additional data file

Genes (187): PYDC1 ACP7 ASXL3 FDCSP CPB1 FAM178B CD207 GAD1 LRP1B SSTR1 CAVIN2 SERPINB7 SLC1A6 PCSK1 SLCO5A1 FGF9 SLC47A1 ANGPTL8 KRT16 MMP10 IGSF23 SLC26A9 IL31RA OLAH SCEL KRTAP5-7 NKAIN3 SLC5A8 KLK6 SLC13A5 BPIFB1 SCRG1 CST4 HEPHL1 FBN3 PGLYRP4 BIRC7 INA DLX1 PPP1R1C HSPB8 KCNIP2 C10orf67 ELFN2 GJA3 CFAP221 CASP14 ATP1A2 ADAMTS16 PI3 LY6D MOG MAGEA12 NPY2R SCGB2A1 VEGFD TUBB2B SPINK8 G0S2 BPI BPIFB2 INSL4 CNN1 ADRA2C NR5A1 KRT6B LMOD3 HAP1 S100A2 UPK1B ZIC1 EMILIN3 FAM135B SLC1A1 GJB3 LIN7A PDK4 NSG2 HAL DRC1 PPM1E POU4F1 LIN28A PRDM13 DRD2 CHRNA9 GPR156 PRR27 AMTN GRB14 TPRG1 ZFP42 TYRP1 SLCO6A1 RPA4 SPAG6 IGF2BP1 NKX6-3 NAT8 RARRES1 WSCD2 DLX2 SLC28A2 A2ML1 LIX1 SAA1 CHODL GABBR2 MROH9 TRH OPRK1 KLK13 TNMD TSKU CORO6 NEFH CLVS2 TTR TCERG1L COMMD3-BMI1 CALCR CHGB TRIM54 PPP1R14C CAMKV UCN3 CDH18 KIRREL2 S100A1 SLC38A3 MUC21 ROS1 ANGPTL7 FOXA3 SLIT1 DUSP26 MAT1A OXTR C9 LEMD1 TRIM55 TCL1A CARTPT GALNT5 ANK1 CYP2A6 RHEX TBX10 CYP27C1 NCAN KRT6C MMP1 IFITM5 TRARG1 SEC14L6 ACTL8 GATA5 EYA1 ACTL6B SLC30A8 KCNQ2 SVOP GSG1 EPHA6 CA4 SFTA2 BMAL2 SHISAL1 MMP25 TRIM72 UGT2B4 DCDC2 ADARB2 GNG4 KRT9 STAC H3C11 SLC22A12 CDCA2 MYO3A TGM5 HOXA9 C4orf51 AMDHD1 CSN2 TLX1 ERICH5
Column: JCMM-24-9378-s014.csv--gene_name
Caption: the risk scores and 119 genes were negatively correlated with the risk scores (Appendix **S8**)  App S8  Click here for additional data file

Paper: PMC7417707
